Paper: PMC11349006
Source: Rummagene, which extracts columns of genes from supplementary tables. Genes are given as human symbols even where the study used another organism, and not in the table's order.

Column: sbae085_suppl_supplementary_tables_1-4.docx-5-S30
Genes (17): PSMD1, RPS13, RPS15, RPS16, RPS17, RPS18, RPS19, RPS20, RPS21, RPS23, RPS24, RPS25, RPS26, RPS27, RPS28, RPS29, RPS5
